Paper: PMC7597457
Gene lists read by software from the paper's tables and supplementary files (Rummagene). Names were converted to human gene symbols, whatever the organism studied; row order is not kept.

Column: main.nxml--Gene_symbol
Caption: qPCR were either sourced from published papers or designed with NCBI primer tool (https://www.ncbi.nlm.nih.gov). **Table 1**  Sequences of primers used for quantitative real-time PCRCLDN1CLDN5JAM2DTJP1OCLDAPNASCTNaPi-IIbVDRCALB1ATP1A1ATP5A1WATP13A4ATP2A1ATP2B1CASRSLC8A1SLC8B1CACNA1ACACNB1CACNG1TPCN1TPCN2TPCN3MUC2MUC-5ACHPRT1GAPDH
Genes (21): GAPDH, ATP2B1, CALB1, CACNB1, MUC2, SLC8B1, TPCN1, CLDN1, VDR, CACNA1A, TPCN2, CLDN5, HPRT1, SLC8A1, ANPEP, TJP1, ATP13A4, ATP1A1, ATP2A1, CASR, CACNG1
